Gene lists read by software from the paper's tables and supplementary files (Rummagene). Names were converted to human gene symbols, whatever the organism studied; row order is not kept.

Genes (277): INSR IL6ST CD276 IFNGR1 CD80 HAVCR1 CR1 NRP1 PLXNC1 TLR8 SIGLEC9 CD53 CD59 IL12RB1 FASLG IL4R SLC4A1 CXCR4 CD83 CLEC4A ITGA2B ITGB1 CD40 CSF1R PTGFRN MUC1 NT5E CDH5 CCR3 C5AR1 CD55 CD86 CD207 MSR1 CD33 LRP1 ITGB3 ICOS TFRC CD36 KLRK1 CTLA4 CCR7 PVR FZD9 FCAR CSF3R IL5RA ICAM4 ADAM8 SLAMF7 CD177 CXCR5 CXCR3 TNFRSF13C IL21R IL3RA TLR10 ITGAV CD40LG CD24 CD34 BST2 GGT1 TNFSF14 CD274 IL2RG IL9R HAVCR2 SELPLG CLEC4M TSPAN7 ERBB2 CLEC7A FGFR4 FUT3 SLAMF8 CD109 TNFSF4 FUT4 CD44 BSG CD209 CD27 PTPRJ ALK TNFRSF21 MRC1 ENPEP CD14 CD46 ENTPD1 TNFSF10 CD200 ABCG2 CD320 NCR2 IL10RA MME TLR4 TNFRSF13B ART4 FGFR2 SIGLEC5 BST1 CD28 PTGDR2 CD160 LAMP3 JAG1 LIFR SEMA4D CD5 CD52 CD68 NECTIN1 PLAUR KDR ICAM2 CLEC10A NECTIN3 CLEC9A PDCD1 BCAM S1PR1 PTPRC TNFRSF12A FCGR1A CD82 CD164 GYPC CD163 IL15RA CD70 SLAMF6 TNFRSF10C TNFSF8 NCR1 TNFRSF10B THY1 PECAM1 CD8A CD302 CD9 SELP LILRA5 LAG3 SLC44A1 ICAM3 FAS ACKR1 TNFRSF10A CEACAM8 ATP1B3 TNFRSF4 CD84 PRNP CD72 CDCP1 TNFRSF14 IGF1R FZD10 F3 L1CAM TNFSF13 CD22 CD244 CCR4 B3GAT1 CDH1 CD81 CD248 CRTAM FCER2 THBD CLEC4C CD96 TLR2 ICOSLG CD69 MST1R TNFRSF10D CCR6 NCAM1 CD101 KLRB1 CLEC12A TNFSF11 CD37 CD58 ITGAE TLR3 RHAG PDCD1LG2 CR2 CSF2RB IGF2R IL6R CD99 CD19 MELTF NCR3 TNFSF13B IL17RA KLRD1 SPN CLEC4D ABCB1 LAIR1 MRC2 CD48 KIT ANPEP MPL CD93 SDC1 TREM1 MCAM CD38 TNFRSF11A TNFRSF18 IFITM1 ACE SIGLEC1 CD247 ITGB4 TLR9 CCR1 IL2RB KEL CD74 CCR5 CD47 CD63 FZD4 CSF2RA ADGRE2 CXCR1 FGFR3 HMMR TNFRSF8 PI16 SIGLEC7 TNFRSF9 LEPR CXCR6 SDC2 CD226 SEMA7A CD151 CD180 NECTIN2 F11R FCAMR CDH2 FCRL5 CD6 CCR2 TNFRSF17 ITGB2 IGSF8 ART1 DDR1 CD2 ICAM1 SLAMF1 PROM1 EVI2B FLT3 DPP4 FGFR1 LAIR2 BTLA BMPR1A IL7R TLR1 TLR6
Column: 41467_2021_21870_MOESM4_ESM.xlsx-Sheet1-Code_1
Caption: Within the Indian isolates, C. diphtheriae from Himachal Pradesh (isolated in **1**)  Supplementary Data 1

Paper: PMC7940655
